Paper: PMC11369854
Gene lists read by software from the paper's tables and supplementary files (Rummagene). Names were converted to human gene symbols, whatever the organism studied; row order is not kept.

Column: ol-28-05-14636.nxml-Table_II-Gene
Genes (6): SEC14L1, GAPDH, PLXND1, TBX2, GNAI2, TPM4

Column: Supplementary_Data2.xlsx-Sheet1-Table_SI_Cell_subtype_marker_genes_extracted_from_the_single-cell_expression_profile; Supplementary_Data2.xlsx-Sheet1-Unnamed_7
Genes (663): KLHDC3, PODXL, RPLP2, RORA, TMEM204, NUSAP1, COX7A2, RPL37A, COL6A3, PLVAP, IDH2, PSME2, NPDC1, STK4, GLRX, PLXND1, TAGLN2, CLEC14A, GSN, CD99, RAC2, DDX24, POLR2J3, TAP1, BBX, RPL36, JUNB, EMP2, ARHGAP29, PRPF38B, FKBP1A, EDNRA, FNBP1, TAGLN, CALM2, TIMM50, GANAB, HMGB2, GPR65, RHOH, RGCC, CTNND1, CCNA2, CYTIP, PCNA, SAT1, BIRC5, RPL7, CYRIB, ZFP36, CD2, DEK, SRGN, SH3KBP1, NKG7, HLA-F, DNAJB1, CENPW, SKAP1, FLNA, MT2A, RAN, AKNA, HLA-C, PPP2R5C, TAPBP, PTPRC, HCLS1, MAP1B, TNFAIP3, JAK1, RNF168, EEF1A1, DUSP1, HMGB1, POLR2K, VIM, FXYD5, SMS, RUVBL2, TSC22D1, ID1, PMEPA1, ITGB1, FYB1, LSM5, CD37, SASH1, HLA-DPB1, EMB, TRAF3IP3, BST2, UACA, SLF1, STMN1, SYNRG, ITM2A, VAMP2, HCFC1R1, EFNB2, RPL13A, IFITM3, CENPN, IL6ST, GZMH, HCST, ACTB, SPOCK2, ARL6IP1, GTSE1, STK17A, RAMP3, ARHGAP15, IFI6, RBP1, CLIC4, MDH1, GLIPR2, PNISR, DOK2, UBE2C, APOL6, GZMA, GIMAP4, CD247, RACK1, APOE, UBC, TMSB4X, MYH9, LAPTM5, LGALS3, CTSW, CD8A, HNRNPA2B1, SUB1, FRZB, ARHGEF12, SPARCL1, ZFP36L1, KIF5B, OCIAD2, LSM4, HTN1, SARAF, HLA-A, CASP4, PSME1, EVI2B, DDX46, MARCKSL1, CCL4, HSP90AB1, DUT, ELF1, WASF2, PSMB9, EPS8, ADIRF, PRKCH, CSTB, FTH1, SPN, PTMS, CCDC167, RPLP1, TSTD1, IVNS1ABP, ID3, RESF1, DPYSL2, PLK1, SH2D1A, MSN, EPHX1, SDC2, TYROBP, MGP, RGS5, GGT5, SPTBN1, OAZ2, GJA4, HMGA1, MYL12A, SRSF5, TOP2A, RANBP1, CAVIN3, CLEC2B, SELENOP, PHLDA2, PECAM1, EHD2, DST, VASP, HMGN3, EIF5A, ARHGAP30, PTP4A2, CD3G, DBI, CCNB1, SPARC, CDC42SE2, PCOLCE, NR4A2, RPL8, RAP1A, ENG, RPL7A, ADD1, CFL1, B2M, CD69, GPRC5C, ABI2, UBE2A, TMSB10, CD34, ARID4B, LEPROT, COL4A1, TNFAIP8, YWHAH, RPS23, ELOC, ACTN4, PGAM1, SH3BGRL3, NHERF2, GNB1, IGFBP4, CCNL1, MCM3, TUBA4A, TYRP1, FABP5, LHFPL6, VAMP5, STEAP4, JPT1, PSMB1, TNFSF10, IFITM2, CST7, ATP5IF1, IL2RG, PTGER4, PRR13, SAMD9L, COL18A1, CD74, SLFN5, RPS18, LIMA1, CCN2, SLC2A3, CLIC1, IFI16, CD9, H2AZ1, FAM162B, LIMD2, LRRC32, PGK1, SRRM1, IL2RB, ACAP1, PSMA7, CCDC102B, DLC1, TMEM59, VKORC1, RHOB, HES4, MXRA7, SRSF7, ISG20, UTRN, CKS1B, COX4I2, GIMAP7, ANGPT2, RAMP2, SYNPO, YPEL5, APP, SNRPB, RPS27A, NR2F2, IFI27, COL6A2, PTPN7, STING1, ANXA5, GPX4, EGFL7, RPS4X, GNG2, TPX2, CARHSP1, SAMD9, NFKBIA, ARHGDIB, NRP1, CFLAR, RSRP1, BTG2, CD3D, TINAGL1, SLC38A1, CYP1B1, CD7, IDS, LGALS1, MYO1F, PBK, XAF1, GMNN, TCF4, NPC2, SRSF3, NOTCH3, CAVIN1, SON, S100A4, HTRA1, IKZF3, GATA3, TBX2, MLANA, COL4A2, CRIP1, LCP1, DOCK8, THY1, MEF2C, PAM, RDX, GNAI2, DENND2A, TXNIP, LTB, PCSK7, FSTL1, SEC14L1, PPP1R15A, BCL11B, APOBEC3G, ARL4C, CALD1, MCAM, LPP, DYNLL1, NFIB, TUBA1B, ESAM, CCL5, ANKRD12, RPL12, TUBB4B, CHST12, GPX1, HLA-E, EPAS1, IGFBP2, CD48, PFN1, RPL31, RPS15, LSP1, PTTG1, C1orf54, ARGLU1, RPS12, RGS1, TIMP1, HSP90B1, EIF3E, DUSP4, PRF1, SRSF2, BGN, PDGFRB, ANXA1, IGFBP5, BTG1, ARPC3, TBC1D10C, KDR, CENPF, TM4SF1, FYN, SELENOM, WIPF1, RPS9, TGOLN2, ALOX5AP, HES1, TK1, CD63, HLA-DPA1, ARF6, N4BP2L2, TNFRSF1A, CNN2, AKAP13, ITM2B, RPL26, IL16, RERE, JUN, NCOR2, IL32, RBM39, FN1, GPSM3, PYHIN1, IKZF1, VWF, PSAP, TUBB2A, STOM, LAT, TGFB1I1, ENO1, GINS2, RPLP0, CLEC2D, ID2, CD27, PMEL, BTN3A2, SMC4, COX7A1, ITGA1, CENPM, BIN2, CRIP2, MDK, CDC40, SCP2, SERPINH1, RPL23A, MYLK, TPM1, S100A11, MYL6, REL, RHOC, COXFA4L2, RPA3, ZFP36L2, ABI3, TACC1, PPP1R2, SNRPD1, MFGE8, DUSP2, GZMB, RPS24, MXRA8, LRRFIP1, CGGBP1, TUBA1A, ARPC2, AIF1, TRIM22, GIMAP1, GPAA1, KMT2E, KLF2, IRF1, CALR, PDLIM1, NSD3, MKI67, YBX1, F2R, IGFBP6, RNASE1, OLFML2A, ARL6IP5, PLAC9, GZMK, PIK3R1, TGFB1, RPS2, CDKN3, RPL10A, TRA2B, TGFBR2, HLA-B, RUNX3, CBR3, MYL9, RNF213, CALM1, PLXDC1, STAT1, CD47, MAD2L1, ISG15, PLPP1, CORO1A, GNLY, CDC42, ICAM3, RPS19, PGF, MACF1, LBH, CD53, JAG1, RHOF, MED4, DDIT4, DDX39A, TUBA1C, KPNA2, H4C3, WSB1, CD6, CIB1, NDRG2, MAP1LC3B, DDX5, FTL, ABRACL, EML4, MYADM, COL1A2, C12orf75, RPL18A, ADGRF5, CYBA, CD8B, CTSC, PLPP3, KLRD1, PSMB8, ACTR3, COL6A1, LEPROTL1, UQCR10, HLA-G, RPL13, RPS3A, FXYD6, FUS, FOS, LDHB, TYMS, UBE2L6, TBC1D7, CNBP, CST3, SUN2, RPS3, GMFG, RCAN2, PARP8, NUCKS1, SIT1, PTPRM, STK17B, RPL34, H3-3B, TSC22D3, SS18L2, CNN3, CXCR4, RHEB, CKS2, ACTA2, ANP32E, KLRB1, TIMP3, A2M, KLF6, OAZ1, LCK, AXL, PCLAF, ZEB1, TPM4, NCOR1, RPS6, EBF1, GGH, CDK1, EMP3, BCAM, GAS6, IER2, TXN, APBB1IP, UBE2T, HOPX, HERPUD1, AURKA, CAVIN2, CYB5R3, COL3A1, GZMM, RPS17, C9orf78, HMGN2, PIM1, CCND3, CACYBP, TPM2, TMA7, EVL, AAK1, CYLD, GPR183, TC2N, UCP2, SMARCE1, HTN3, MIF, HLA-DRB1, WWTR1, PRSS23, CCDC12, DHX36, CAP1, CCNB2, MCL1, SDCBP, SOCS2, IGFBP7, CENPU, PPP1CA, CFH, HLA-DRA, LDHA, CELF2, CD52, PLAAT4, MORF4L2, BNIP3L, H2AZ2, TUBB, LYAR, ADAR, COTL1, SMCHD1, SAMD3, PPP1R18, SP100, ITGB2, ETS1, HMGB3, CKLF, ARPC1B, APOC1, CPE, PSMD8, NOTCH4, CD3E
